Paper: PMC9073571
Source: Rummagene, which extracts columns of genes from supplementary tables. Genes are given as human symbols even where the study used another organism, and not in the table's order.

Column: Supplementary_Data2.xlsx-Top_Table_PEA1_IGFBP6_Vs_PEA1-Unnamed_3
Caption: absolute logFC>0.58 (15), this list was restricted to 85 up- and 28 down-regulated genes (**Table SI**)  Supporting Data
Genes (2264): AADACL4, AAMP, ABAT, ABCC5, ABCC6, ABCC9, ABCD1, ABCG5, ABHD11, ABHD12, ABHD2, ABHD4, ABI2, ABTB1, ACCS, ACD, ACIN1, ACOT2, ACOT6, ACP5, ACSL1, ACTA1, ACTG1, ACTRT3, ACVR1B, ACVR2B, ADA2, ADAM12, ADAM21, ADAM28, ADAM8, ADAM9, ADAMDEC1, ADAMTS1, ADAMTSL2, ADAMTSL4, ADAP1, ADAT3, ADCY6, ADD3, ADGRB3, ADGRG6, ADGRL1, ADH7, ADHFE1, ADI1, ADM, ADORA2A, ADPRHL1, ADSS1, AGAP3, AGAP6, AGL, AGPAT1, AGRN, AGTR1, AGTR2, AHCYL2, AIFM1, AIFM3, AJM1, AK4, AK8, AKAP13, AKAP17A, AKAP19, AKAP8L, AKIRIN1, AKR1E2, AKT1S1, ALAS2, ALDH1A3, ALDH3A2, ALDH6A1, ALKBH1, AMD1, AMDHD2, AMFR, AMN1, ANAPC11, ANAPC2, ANGPTL8, ANKLE2, ANKMY2, ANKRD10, ANKRD13B, ANKRD24, ANKRD35, ANKRD52, ANKZF1, ANO4, ANXA13, ANXA2, AOC2, AP1AR, AP1S1, AP2A1, AP2A2, AP5Z1, APAF1, APBB3, APIP, APOL1, ARAP2, ARF3, ARF4, ARF5, ARFGAP1, ARFGAP2, ARFGAP3, ARFGEF2, ARHGAP12, ARHGAP17, ARHGAP31, ARHGAP33, ARHGAP44, ARHGDIA, ARHGDIB, ARHGEF1, ARHGEF10L, ARHGEF11, ARHGEF2, ARHGEF39, ARHGEF6, ARID2, ARID3A, ARL4D, ARL5A, ARMC5, ARMCX4, ARMCX5, ARMCX6, ARMH3, ARPP19, ARRB2, ARRDC2, ARRDC3, ARSB, ARSD, ARSK, ASAP3, ASB12, ASB13, ASB6, ASCC2, ASCC3, ASIC1, ASPH, ASPSCR1, ASS1, ASTN2, ATF3, ATF6B, ATG9A, ATG9B, ATL1, ATM, ATMIN, ATN1, ATOH7, ATOSB, ATP1A1, ATP1B1, ATP2A2, ATP5F1D, ATP6V0C, ATP6V1E2, ATP7B, ATRN, ATXN2L, ATXN7L3, AZIN1, B3GALT5, B4GALNT4, B4GALT1, BACE1, BACE2, BAG5, BAIAP2, BANF1, BANF2, BANP, BAX, BAZ1A, BBS2, BCDIN3D, BCHE, BCL2, BCL2A1, BCL2L10, BCL2L11, BCL2L13, BCL6, BCL7A, BCL7B, BCL9L, BCR, BCS1L, BDNF, BEND7, BET1L, BHLHA15, BHLHE40, BICD1, BIVM, BLID, BLVRB, BMP1, BMP8A, BMPR1B, BMS1, BNIP3L, BRAT1, BRCA1, BRME1, BSG, BST2, BSX, BTBD1, BTBD7, BTG2, C12orf43, C12orf60, C14orf39, C15orf62, C16orf54, C17orf107, C19orf47, C1D, C1GALT1C1, C1QBP, C1QL1, C1orf116, C1orf50, C1orf74, C1orf94, C20orf96, C21orf91, C2CD2L, C2orf69, C3, C4orf51, C4orf54, C6orf120, C6orf132, C6orf58, C6orf89, C7orf25, CAAP1, CACNA1B, CACNA1I, CACNG6, CACTIN, CADM1, CADPS2, CALML4, CAMK1D, CAMSAP3, CAPN12, CAPN15, CAPN7, CAPN8, CAPRIN1, CAPZA1, CAPZB, CARD14, CARNS1, CASC3, CASP10, CASP3, CASP4, CASP6, CASP8, CAST, CATSPERZ, CBFA2T3, CBFB, CBL, CBLL1, CBLN3, CBX2, CBX4, CCDC106, CCDC125, CCDC134, CCDC148, CCDC15, CCDC163, CCDC181, CCDC196, CCDC25, CCDC28B, CCDC47, CCDC7, CCDC73, CCDC80, CCDC85C, CCDC9, CCDC93, CCL4, CCN1, CCN2, CCNDBP1, CCNG1, CCNL1, CCNY, CCS, CCSER2, CD24, CD28, CD52, CD79B, CDAN1, CDC14C, CDC16, CDC25C, CDC27, CDC42BPA, CDC73, CDH8, CDIPT, CDK18, CDK20, CDK2AP2, CDK5R2, CDK5RAP1, CDKL2, CDKN2A, CDS2, CDV3, CELA3B, CENPO, CENPP, CENPQ, CENPT, CEP112, CEP15, CEP170, CEP68, CERCAM, CES4A, CFAP221, CFAP410, CFAP45, CFC1, CFC1B, CGAS, CGB7, CHADL, CHAT, CHCHD10, CHERP, CHKA, CHMP2A, CHMP5, CHPF, CHRFAM7A, CHRNA2, CHRNB3, CHST2, CHST3, CHST4, CHST5, CHST7, CHTF18, CIC, CIPC, CKAP2L, CKAP4, CKMT1B, CLBA1, CLCF1, CLCN2, CLDN14, CLDN23, CLDN3, CLDND1, CLEC1B, CLEC2D, CLEC4C, CLIP1, CLIP2, CLK1, CLK2, CLMP, CLPTM1, CLPTM1L, CLSTN1, CLTCL1, CLUH, CLVS1, CMSS1, CMTM3, CMTM7, CNOT12, CNOT8, CNPY3, CNRIP1, CNTNAP3B, COA5, COCH, COL26A1, COL3A1, COL6A2, COL9A2, COLGALT2, COMMD5, COMMD8, CORO2B, CORO7, COXFA4L3, CP, CPEB1, CPEB2, CPNE1, CPNE7, CPSF1, CPSF7, CPXCR1, CRACR2B, CRAMP1, CRB1, CRB3, CRBN, CREB5, CRIPTO3, CRPPA, CRTC1, CRTC2, CRY1, CRYZL1, CS, CSF1, CSNK1E, CSNK1G1, CSNK1G3, CSPG5, CSRNP1, CSRP1, CSTF3, CT55, CTBP2, CTC1, CTDNEP1, CTDP1, CTPS1, CTRB2, CTSH, CTSK, CTSL, CTSZ, CTTN, CUL7, CUL9, CXCL1, CXCL2, CXCL8, CXXC4, CYB561D1, CYB5R4, CYFIP2, CYGB, CYP17A1, CYP24A1, CYP26A1, CYP2A13, CYP2J2, CYP2U1, CYP3A43, CYP4B1, CYP4V2, CYREN, CYSRT1, CYTH1, CYTH2, CYTH3, CYYR1, DAO, DAPK3, DBF4B, DBNDD1, DBNL, DCAF15, DCAF5, DCAF8, DCK, DCLRE1A, DCP1A, DCPH1, DCTN1, DCUN1D2, DCUN1D3, DDI1, DDIT3, DDR1, DDX10, DDX31, DDX59, DEAF1, DEDD, DEFB108B, DEFB110, DENND11, DENND2B, DENND4B, DENND6A, DEPDC1B, DEPDC7, DERA, DEUP1, DGKA, DGKD, DHRS9, DHX30, DICER1, DIDO1, DIP2B, DIXDC1, DLG4, DLGAP4, DLK2, DLL3, DMAC2L, DMC1, DMD, DNAH12, DNAI7, DNAJA1, DNAJB1, DNAJB6, DNAJC12, DNAJC28, DNAJC5, DNAJC7, DNALI1, DNASE1L1, DNM2, DNMT3L, DOHH, DPH3, DPP7, DPY19L2, DRC7, DRC8, DROSHA, DUS2, DUSP1, DUSP10, DUSP14, DUSP23, DUSP5, DUSP6, DVL1, DYNC1H1, DYNLT4, DYRK1B, EBAG9, EBF4, ECD, ECPAS, ECSCR, ECT2L, EDARADD, EDEM2, EDN1, EEF1A1, EEF1B2, EEIG1, EFCC1, EFHC2, EFL1, EFR3B, EGF, EGFL7, EGFLAM, EGR1, EHMT2, EIF2AK2, EIF2D, EIF4E3, EIF4ENIF1, EIF4G1, EIF4G2, EIF5AL1, ELFN2, ELK4, ELL3, ELMOD1, EMC9, EMILIN2, EMP3, EMX1, ENDOD1, ENO2, ENOSF1, ENTPD2, ENTPD6, ENTPD7, ENTREP1, ENTREP2, ENTREP3, EOLA1, EP300, EPB41L3, EPCAM, EPHA2, EPHA6, EPHB2, EPHX1, EPS8, ERBIN, ERC1, ERCC1, ERCC6, ERCC6L2, ERF, ERI3, ERRFI1, ETFRF1, ETHE1, ETV1, ETV4, EVI5L, EXOC2, EXOC3L1, EXOC4, EXOG, EXOSC1, EXOSC10, EYA4, EZH2, FAAH, FAAH2, FABP9, FADS2, FAHD1, FAHD2A, FAM110C, FAM117A, FAM133B, FAM167B, FAM170B, FAM171B, FAM181B, FAM185A, FAM193B, FAM20C, FAM222A, FAM222B, FAM228A, FAM53B, FAM86B1, FAM89B, FAM90A1, FANCB, FANCC, FANCD2OS, FANCG, FANCL, FASTK, FAT3, FBLN1, FBLN5, FBRS, FBXL6, FBXL8, FBXO10, FBXO44, FBXO45, FBXO46, FBXW7, FCHSD1, FCSK, FEN1, FERMT1, FGF14, FGF5, FGL1, FHDC1, FHIP2A, FKBP1A, FKBP8, FLAD1, FLNB, FLT4, FNBP1L, FNDC1, FNTA, FOS, FOSB, FOSL1, FOXD4L1, FOXK1, FOXK2, FOXL2, FOXM1, FOXN1, FOXR1, FOXRED1, FRAS1, FRAT1, FSCB, FURIN, FUT9, FXN, FXR2, FXYD1, FXYD6, FYN, FYRD1, FZD5, FZD7, G6PD, GAB2, GABRP, GALE, GALK2, GALNT18, GALNT7, GAN, GAS2L1, GAS6, GAS7, GATAD1, GATAD2A, GATAD2B, GATB, GBA3, GBF1, GCLM, GCM1, GCNT1, GCNT7, GCSH, GDF15, GDI1, GDNF, GDPD3, GDPGP1, GEM, GFOD1, GFPT1, GFRA2, GFRA3, GGACT, GGH, GGT1, GGTLC2, GID4, GIT1, GIT2, GJB3, GJC2, GLIPR2, GLO1, GLRA3, GLT1D1, GLUL, GLYATL2, GNAI2, GNAT1, GNAT3, GOLGA3, GOLIM4, GOLM2, GON7, GOPC, GPAA1, GPANK1, GPATCH2, GPC1, GPCPD1, GPHB5, GPHN, GPHRB, GPKOW, GPN2, GPR101, GPR108, GPR141, GPR162, GPR19, GPR37, GPS2, GPSM2, GPT2, GRAP, GRB7, GRHPR, GRIK2, GRIN2B, GRINA, GRM2, GRM7, GRWD1, GSDMB, GSDMD, GSTM1, GSTM4, GSTO2, GSTZ1, GTF2F2, GTF2IRD1, GTF3C1, GTPBP3, H2AC16, H2BC11, H2BC5, H2BC6, H3C8, HAAO, HACL1, HADH, HADHA, HADHB, HAMP, HBEGF, HCFC1R1, HDAC7, HDGFL2, HDHD2, HEBP2, HELLS, HELQ, HELZ, HES1, HEXD, HEXIM2, HHEX, HIF3A, HILPDA, HIVEP1, HKDC1, HLA-A, HM13, HMGA1, HMMR, HNF1A, HNF1B, HNMT, HNRNPA1, HNRNPA3, HNRNPM, HNRNPUL1, HOOK1, HOXA4, HOXC4, HPGD, HPS6, HRK, HROB, HSBP1, HSD17B13, HSF4, HSP90AA1, HSP90AB1, HSPA5, HUS1B, HYAL1, HYDIN, HYOU1, ICA1, ICAM4, ID1, ID2, IDH3B, IDUA, IER2, IER3, IER3IP1, IER5L, IFFO2, IFI27L2, IFI44L, IFNL3, IFT81, IGF2BP1, IGFBP4, IGFL2, IGFN1, IGSF5, IKZF4, IL10RB, IL17RB, IL18BP, IL1B, IL20RB, IL22RA2, IL6, ILF3, IMMP1L, INF2, ING1, ING3, INPP5K, INTS1, INTS4, IP6K1, IPO11, IPO4, IPO7, IQCK, IQSEC3, IRF1, IRF2BP1, IRF6, IRS1, ISL1, ITFG2, ITIH3, ITM2C, ITPRIPL1, ITPRIPL2, ITSN1, ITSN2, JADE1, JADE2, JAG2, JDP2, JMJD6, JRKL, JUN, JUNB, KANSL1, KANSL1L, KASH5, KAT8, KATNAL1, KATNAL2, KATNB1, KBTBD4, KBTBD7, KCNAB1, KCNG3, KCNIP3, KCNIP4, KCNJ2, KCNMB2, KCNMB4, KCTD13, KCTD17, KCTD2, KDM2A, KDM4A, KDM4B, KDM5C, KDSR, KEAP1, KGD4, KHDC4, KHNYN, KIAA1217, KIAA1958, KIAA2013, KIF11, KIF1B, KIF23, KIF5C, KIFC1, KISS1, KLC2, KLC4, KLF10, KLF11, KLF6, KLHDC1, KLHDC2, KLHL1, KLHL17, KLHL21, KLHL33, KLHL34, KLHL9, KLK3, KMT2B, KMT2C, KMT2E, KPNA1, KPNA7, KRABD3, KRCC1, KREMEN2, KRT18, KRT25, KRT4, KRTAP1-3, KRTAP4-11, L1CAM, L1TD1, LAMA2, LAMP3, LAMTOR5, LANCL2, LARGE2, LARP4B, LAS1L, LATS1, LCA5L, LCK, LCT, LDOC1, LEKR1, LEPR, LETM1, LETM2, LHFPL2, LHX4, LHX6, LIAS, LIG1, LIG4, LILRA5, LIMK1, LIN28A, LIN7B, LIN7C, LIPA, LIPC, LIPK, LIPT1, LIPT2, LMF2, LMTK2, LONRF2, LOX, LOXL4, LPAR3, LPCAT2, LPIN3, LRATD2, LRFN1, LRP5, LRP6, LRP8, LRRC45, LRRC49, LRRC56, LRRC59, LRRC61, LRRC8E, LSM12, LSM14B, LSM4, LSS, LTBP4, LTBR, LTF, LTN1, LUC7L, LY6E, LY6H, LYNX1, LYPLA1, LYPLA2, LYPLAL1, LYST, MADD, MAEA, MAEL, MAF1, MAFG, MAGEA4, MAGEA8, MAGEA9B, MAGEB1, MAGEB16, MAGEB2, MAGED1, MAGI1, MAMSTR, MAN1C1, MAN2C1, MAP1S, MAP2K2, MAP2K4, MAP2K5, MAP2K7, MAP3K3, MAP3K4, MAPK15, MAPK7, MAPK8IP3, MAPKAPK3, MAPKBP1, MAPRE3, MARCHF2, MARCHF8, MARCHF9, MARCKS, MARCKSL1, MARCO, MARK2, MAS1, MASP2, MAT2B, MATK, MATN3, MATR3, MAZ, MCM2, MCM4, MCM5, MCM7, MCM9, MCMDC2, MCTP1, MCTS1, MDK, MED13, MED15, MED19, MED22, MED7, MED8, MEF2A, MEGF9, MEIOB, MEN1, MEPCE, METRNL, METTL17, METTL23, MFHAS1, MFSD12, MFSD6, MGAT5B, MIB1, MIB2, MICAL3, MICALL1, MID2, MIER2, MIF4GD, MIGA2, MIIP, MINDY3, MIOX, MLF2, MLH1, MLH3, MLLT1, MLX, MLXIPL, MMADHC, MMP14, MMP17, MMP24, MNS1, MOB2, MOB3A, MOCS2, MOCS3, MORC4, MORN2, MOSPD3, MPHOSPH10, MPLKIP, MPRIP, MPZL1, MROH1, MRPL2, MRPL20, MRPL47, MRPS12, MRPS14, MRPS18A, MRPS33, MS4A7, MSANTD4, MSL1, MSMO1, MSN, MSR1, MSRB2, MSRB3, MT1A, MT1E, MT1H, MT1X, MT2A, MTA1, MTAP, MTCH2, MTCL1, MTCL2, MTMR14, MTMR2, MTMR3, MTMR8, MTNR1B, MUC2, MUC6, MUL1, MVD, MXRA7, MXRA8, MYBPC2, MYC, MYF6, MYH11, MYH9, MYL9, MYLK4, MYO5B, MYO9B, MYPOP, MYRF, N4BP2L2, NAA16, NAB2, NACAD, NACC1, NACC2, NAE1, NAMPT, NAP1L3, NAP1L4, NAV2, NAV3, NBPF10, NBR1, NCALD, NCBP3, NCDN, NCKAP1, NCKAP5, NCKAP5L, NCOA1, NCOA5, NCOR2, NDEL1, NDN, NDRG2, NDST1, NDST2, NDUFA7, NDUFB4, NEB, NECTIN2, NECTIN3, NEIL3, NEK2, NELFB, NENF, NET1, NEURL4, NFATC1, NFATC3, NFE2L1, NFIL3, NFIX, NFKB2, NFKBIA, NFRKB, NFX1, NFYC, NGEF, NGFR, NIBAN2, NIBAN3, NID2, NIM1K, NIPA1, NIT2, NLGN1, NLRP1, NLRP3, NLRX1, NME3, NME4, NME7, NMRK2, NOCT, NOL4L, NOP14, NOS2, NPAS3, NPC1L1, NPFFR2, NPIPB9, NPLOC4, NPRL2, NR1H3, NR2C1, NRF1, NRG1, NSD2, NSUN4, NSUN5, NT5DC1, NTMT1, NUAK2, NUBP2, NUDT16L1, NUDT6, NUF2, NUFIP2, NUMA1, NUMB, NUP153, NUP155, NUP188, NUTM2A, NXF1, NXF3, NXN, OBP2A, ODAD3, OGDH, OGFOD3, OGN, OLFM2, OLFM3, OMA1, ONECUT3, OPA1, OPHN1, OPLAH, OR10AD1, OR10H2, OR10H4, OR10V1, OR1K1, OR1S2, OR2A2, OR2A4, OR2AT4, OR2Y1, OR4A5, OR4C15, OR4F5, OR4K15, OR4M1, OR51B5, OR51M1, OR51S1, OR5K3, OR8K5, ORAI1, OSBPL7, OSCP1, OSGEP, OTUD4, OTUD6B, OXCT1, OXCT2, OXLD1, P2RY6, P3H1, P4HTM, PA2G4, PACS1, PAGR1, PAK4, PAN2, PAN3, PANK1, PAQR5, PAQR9, PARP10, PARP4, PARVB, PASK, PATZ1, PAX8, PBLD, PC, PCDH10, PCDH15, PCDH7, PCDHA11, PCDHB3, PCDHGA5, PCIF1, PCOLCE, PCSK1N, PCSK7, PCSK9, PCYT2, PDCD10, PDCL3, PDE10A, PDE6H, PDE7A, PDGFRL, PDLIM5, PDZK1, PEBP1, PEG10, PEX10, PEX14, PEX16, PF4V1, PFKFB2, PFKFB3, PFN1, PFN4, PGAM1, PGAP4, PGBD3, PGBD5, PGGT1B, PHACTR1, PHAF1, PHC3, PHETA1, PHF1, PHF12, PHF13, PHF14, PHF2, PHF21B, PHLDA1, PHLDB1, PHLDB3, PHRF1, PIAS1, PID1, PIDD1, PIERCE1, PIEZO2, PIGM, PIGP, PIGQ, PIGS, PIGU, PIGV, PIK3C2A, PIK3R1, PIK3R6, PIM3, PIP4K2A, PIP5K1A, PIP5K1B, PIP5K1C, PITPNA, PITX2, PIWIL2, PIWIL4, PKD1, PKIA, PKM, PKMYT1, PKN1, PLA1A, PLA2G12A, PLA2G2C, PLA2G4A, PLAC8, PLB1, PLBD2, PLCB4, PLEC, PLK2, PLPP2, PLPP3, PLPP6, PLPPR2, PLPPR4, PLPPR5, PLTP, PMEPA1, PMPCB, PMS2, PNPLA2, PNRC1, POGK, POLB, POLE, POLL, POLR1H, POLR2J3, POM121C, POMGNT1, POMGNT2, POMZP3, POP1, POT1, POU6F1, PPA2, PPARA, PPARGC1B, PPDPF, PPIB, PPIF, PPIL2, PPIP5K1, PPM1A, PPM1D, PPM1G, PPM1J, PPP1CA, PPP1R10, PPP1R13L, PPP1R15A, PPP1R1C, PPP1R2B, PPP1R3F, PPP1R42, PPP2R3C, PPP2R5D, PPP4R2, PPP4R3C, PPP6R3, PPT2, PRAMEF1, PRAMEF10, PRB1, PRCC, PRDM10, PRDM13, PRDM14, PRDM9, PRELID2, PRG2, PRKD1, PRKD2, PRMT6, PRMT7, PROM1, PRPF38B, PRR11, PRR14, PRR15L, PRR16, PRR19, PRR3, PRR36, PRR5, PRRC2A, PRRC2B, PRRG2, PRSS57, PSMA1, PSMA6, PSMC1, PSMC3IP, PSMC4, PSMC6, PTGDR, PTGER4, PTGES2, PTK2B, PTMS, PTP4A1, PTPN23, PTPN3, PTPN5, PTPRA, PTPRE, PTPRH, PTPRQ, PTPRS, PUM2, PUS3, PWWP2A, PWWP2B, PXDNL, PYCR1, QRSL1, R3HCC1, R3HDM2, RAB11FIP2, RAB15, RAB22A, RAB3D, RAB41, RABGGTB, RABL2A, RABL6, RAD1, RAD21, RAI1, RAI2, RANGRF, RAP1GAP2, RAP1GDS1, RAPGEF1, RAPH1, RASAL2, RASGEF1A, RASL11B, RASSF1, RASSF4, RASSF5, RAVER1, RBCK1, RBM11, RBM12, RBM14, RBM25, RBM38, RBM42, RBM45, RBM8A, RBMS2, RBPJ, RBPMS, RCE1, REC114, RECQL4, REEP2, RELL1, REPS2, RERE, RESP18, REST, RETSAT, RGCC, RGL3, RGS10, RGS19, RGS2, RGS3, RGS5, RHBDD3, RHCE, RHOG, RHOQ, RHOU, RIDA, RILP, RIMS2, RIMS4, RING1, RIOX2, RLIG1, RMND5B, RNASE1, RNASE13, RNF112, RNF113A, RNF121, RNF126, RNF133, RNF144A, RNF168, RNF187, RNF19B, RNF217, RNF220, RNF4, RNF40, RNH1, RNPEP, RNPS1, RORC, RP9, RPH3AL, RPL14, RPL18A, RPL21, RPL26, RPL26L1, RPL32, RPL6, RPL7, RPL7A, RPLP0, RPRD2, RPRML, RPS15, RPS15A, RPS26, RPS27, RPS3A, RPS7, RPSA, RPSA2, RSPH10B2, RSPO4, RTF1, RTKN, RTL8A, RTN4, RTN4RL1, RUMY4, RUNX2, S100A16, S100A6, S1PR2, SAA2, SAC3D1, SACK1E, SACK1H, SAFB2, SAG, SAGE1, SALL1, SALL3, SAMD1, SAMD14, SAMD4A, SAP30L, SBK3, SBNO2, SCAF1, SCAF4, SCARB2, SCD5, SCG5, SCMH1, SCML1, SCN1A, SCN5A, SCN9A, SCYL3, SDC4, SDHAF4, SDHC, SDHD, SEC24C, SEC31A, SEC31B, SEC61A2, SELENOK, SELENOM, SELENON, SELENOS, SELENOT, SEMA3F, SEMA4B, SEMA4D, SENP2, SENP5, SEPTIN10, SEPTIN3, SEPTIN7, SERPINE1, SERPINH1, SERTAD1, SESN2, SETD1A, SETD4, SF1, SFI1, SFN, SFT2D3, SGSH, SGTA, SH2B2, SH3BGRL, SH3BGRL3, SH3BP1, SH3BP5L, SH3RF2, SHB, SHFL, SHOX2, SIGMAR1, SIK1, SIN3B, SIPA1, SIPA1L2, SIPA1L3, SIRAL2, SKIL, SLA2, SLAIN1, SLAMF9, SLC10A1, SLC12A4, SLC14A1, SLC16A13, SLC16A6, SLC19A1, SLC23A2, SLC24A2, SLC24A3, SLC25A1, SLC25A24, SLC25A25, SLC25A29, SLC25A3, SLC25A35, SLC25A38, SLC26A1, SLC26A6, SLC26A8, SLC28A1, SLC29A1, SLC29A4, SLC30A1, SLC35A2, SLC35D4, SLC37A3, SLC38A12, SLC38A2, SLC38A9, SLC39A10, SLC3A2, SLC41A3, SLC43A2, SLC43A3, SLC44A1, SLC46A2, SLC47A2, SLC48A1, SLC4A2, SLC4A4, SLC5A10, SLC66A1, SLC7A8, SLC9B1, SLCO3A1, SLCO4A1, SLF2, SLFN12, SLITRK3, SMAD3, SMAD5, SMAD6, SMAD7, SMAGP, SMARCE1, SMC1A, SMC3, SMCO3, SMCP, SMG6, SMG7, SMG9, SMIM1, SMIM10L2B, SMIM13, SMIM21, SMOX, SMS, SMTN, SNAP23, SNORC, SNPH, SNRNP200, SNRNP25, SNRNP70, SNRPB, SNX10, SNX30, SNX5, SOAT2, SOCS3, SOCS4, SOCS5, SOCS6, SOD3, SON, SORCS1, SORCS2, SOS1, SOX9, SP110, SPACA3, SPAG1, SPAG8, SPANXD, SPATA46, SPATA7, SPATC1L, SPECC1L, SPEF2, SPEM1, SPHKAP, SPIDR, SPIN4, SPMIP3, SPOCK2, SPOP, SPRR1A, SPRY1, SPRY2, SPRY4, SPRYD3, SPSB1, SPTBN4, SQOR, SRARP, SRC, SREBF1, SREK1IP1, SRM, SRP9, SRSF3, SRSF6, SRSF7, SRXN1, SSB, SSBP3, SSC4D, SSC5D, SSPN, ST3GAL1, ST3GAL4, ST3GAL6, ST6GALNAC6, STAT5B, STAT6, STIP1, STK38, STMN1, STMN3, STPG2, STRN4, STX17, STX5, STYXL2, SUFU, SULT1A2, SULT1C3, SUOX, SUPT20H, SUPT5H, SUPT6H, SV2A, SVIL, SYCP2, SYDE2, SYF2, SYN1, SYN2, SYNC, SYNE2, SYNGR1, SYT12, SYT15, SYVN1, TACC3, TACO1, TACR3, TADA1, TAF15, TAF1B, TAF5, TAF5L, TAF6, TAGLN2, TANC2, TAOK2, TAP1, TAP2, TAPBP, TARBP2, TAS2R39, TAS2R43, TAS2R60, TBC1D10B, TBC1D13, TBC1D17, TBC1D22B, TBC1D8B, TBCCD1, TBL1XR1, TBX2, TBX20, TBX3, TCEA2, TCEANC2, TCL1B, TCP1, TDP2, TDRD7, TEAD4, TECTB, TEF, TERF2, TESK1, TESK2, TET1, TEX28, TFEB, TFPI2, TGDS, TGIF1, TGM6, THADA, THNSL2, THOC5, TIAL1, TIMD4, TIMM8B, TINAGL1, TINF2, TIPARP, TJP2, TLE5, TLK2, TLNRD1, TMC6, TMC7, TMCC2, TMEM106B, TMEM132A, TMEM145, TMEM170A, TMEM184B, TMEM187, TMEM191B, TMEM202, TMEM217, TMEM229B, TMEM253, TMEM259, TMEM51, TMEM63B, TMEM94, TMOD3, TMPPE, TMSB15A, TMSB15B, TMUB2, TMX3, TNC, TNF, TNFRSF25, TNFRSF8, TNFSF9, TNNC1, TNNC2, TNP1, TNPO1, TOLLIP, TONSL, TOP3A, TOR3A, TOX2, TP53AIP1, TP53I13, TP53INP1, TP63, TPGS2, TPK1, TPM3, TPMT, TPO, TPSB2, TPX2, TRABD, TRADD, TRAF2, TRAF4, TRAF7, TRAFD1, TRAPPC10, TRIM11, TRIM13, TRIM14, TRIM17, TRIM21, TRIM24, TRIM28, TRIM39, TRIM47, TRIM63, TRIM68, TRIO, TRIOBP, TRIP6, TRIR, TRMT1, TRPM2, TRPT1, TRPV4, TSBP1, TSC1, TSC22D1, TSEN15, TSEN34, TSPAN14, TSPAN19, TSPAN31, TSPAN33, TSPY10, TSPYL2, TTC21A, TTC31, TTC38, TTYH3, TUBA1A, TUBA3E, TUBB, TUBB6, TULP4, TUSC1, TUT4, TWF2, TXNDC9, TXNIP, UAP1L1, UBA1, UBA5, UBALD1, UBAP1, UBAP2, UBE2A, UBE2O, UBE2S, UBE2V2, UBE2Z, UBE3A, UBE3B, UBE3C, UBE4A, UBLCP1, UBTF, UBXN2B, UCN3, UCP2, UCP3, UGT1A4, UGT2A3, UGT2B10, UGT2B11, UHRF1, UNC45A, UNKL, UQCC1, UQCRB, USF2, USP2, USP33, USP51, USP7, USPL1, UTP23, VAC14, VAMP5, VANGL1, VANGL2, VAPA, VAV2, VAV3, VCAM1, VDAC1, VEGFB, VEPH1, VIRMA, VPS13C, VPS13D, VPS16, VPS18, VPS37B, VPS4A, VPS51, VPS53, VRK3, VSTM2A, VWA1, VWDE, WAC, WARS1, WASHC2A, WDR33, WDR41, WDR49, WDR5, WDR62, WDR76, WDR81, WDR82, WDTC1, WFIKKN1, WHRN, WIF1, WIPF2, WNK1, WNK3, WNT5B, XAF1, XKR4, XKR8, XPOT, XRN2, YARS2, YEATS2, YPEL2, YWHAE, YY2, ZBTB16, ZBTB4, ZBTB7A, ZBTB8A, ZC3H10, ZC3H11A, ZCCHC10, ZDHHC18, ZDHHC6, ZER1, ZFP36, ZFP62, ZFP64, ZFP69, ZFP90, ZFR2, ZFTA, ZFYVE1, ZFYVE16, ZGPAT, ZKSCAN4, ZMYM3, ZNF114, ZNF143, ZNF16, ZNF174, ZNF195, ZNF2, ZNF222, ZNF226, ZNF274, ZNF277, ZNF282, ZNF284, ZNF296, ZNF311, ZNF318, ZNF324, ZNF345, ZNF383, ZNF385A, ZNF408, ZNF41, ZNF415, ZNF417, ZNF454, ZNF461, ZNF48, ZNF492, ZNF519, ZNF552, ZNF580, ZNF586, ZNF593, ZNF596, ZNF598, ZNF609, ZNF610, ZNF618, ZNF626, ZNF627, ZNF628, ZNF629, ZNF654, ZNF664, ZNF677, ZNF680, ZNF700, ZNF703, ZNF706, ZNF707, ZNF726, ZNF735, ZNF768, ZNF774, ZNF775, ZNF836, ZNF883, ZNF90, ZNF98, ZNRF3, ZRANB1, ZSCAN31, ZSWIM1, ZSWIM3, ZSWIM4, ZSWIM8, ZYX

Column: Supplementary_Data3.xlsx-TopTable_PEA2_IGFBP6_Vs_PEA2-Unnamed_3
Caption: on absolute logFC>0.58, this list was restricted to 37 up- and 36 down-regulated genes (**Table SII**)  Supporting Data
Genes (1328): ABCA5, ABCA9, ABCB8, ABCC1, ABCC12, ABCC6, ABCD1, ABCE1, ABCF2, ABCG1, ABHD13, ABITRAM, ACAD9, ACADSB, ACAP3, ACBD4, ACLY, ACOT4, ACOT7, ACOX1, ACP3, ACP4, ACSL3, ACSM4, ACSS2, ACTC1, ACTL6B, ACTR3B, ACTRT1, ADAMTS3, ADGRB1, ADGRF5, ADORA1, AEN, AGAP2, AGAP3, AGAP6, AGBL5, AGFG1, AGFG2, AIFM3, AK2, AKAP12, AKIP1, AKT3, ALAS1, ALDH1A3, ALDH3A2, ALG14, ALG8, ALOX15B, ALOXE3, ALPK2, ALPK3, ALX1, AMELX, AMELY, AMOTL2, ANAPC11, ANGPTL3, ANKLE1, ANKS6, ANO7, ANTKMT, ANXA2R, AP3D1, AP3M1, AP4B1, APAF1, APOBEC3B, APOBEC3G, AQP4, AQR, ARAP1, ARFGAP1, ARFIP1, ARHGAP15, ARHGAP30, ARHGAP31, ARHGAP33, ARHGAP35, ARHGAP6, ARHGEF12, ARHGEF16, ARHGEF39, ARIH2, ARL15, ARL4D, ARL9, ARMCX3, ARPC1A, ASB12, ASB5, ASCC3, ASF1A, ASIC3, ASMTL, ASS1, ATCAY, ATL1, ATMIN, ATP5IF1, ATP5MC2, ATR, ATXN2L, AURKC, AZIN1, AZU1, B3GALT1, B9D1, BAIAP2, BAX, BBS7, BCAN, BCAS4, BCDIN3D, BCL2, BCL7B, BCL9, BEND4, BEST1, BEX3, BEX4, BFAR, BLVRB, BMPR2, BOLA1, BPGM, BPHL, BPIFC, BRI3BP, BRWD1, BST1, BST2, BUB3, C10orf90, C16orf86, C16orf89, C18orf54, C1D, C1orf159, C21orf91, C2CD4B, C2orf68, C3, C4A, C6orf163, C8orf58, CAB39L, CABIN1, CACNA1G, CACNG8, CALB2, CALCA, CALHM2, CALML4, CAMK2B, CAMK2N1, CAMKK2, CAPS, CARHSP1, CARNMT1, CASP10, CAVIN2, CBLL2, CBLN1, CBX2, CBX7, CBY2, CCDC106, CCDC117, CCDC138, CCDC15, CCDC17, CCDC196, CCDC7, CCDC85A, CCIN, CCL28, CCL5, CCM2, CCNE1, CCNH, CCNI2, CCNYL1, CCR2, CCR6, CCT6B, CD22, CD55, CD74, CDC14B, CDC20B, CDC42, CDC42SE1, CDCA4, CDH23, CDK1, CDK10, CDK9, CDNF, CEBPB, CECR2, CENPB, CENPI, CEP295, CEP43, CEPT1, CETP, CFAP410, CFAP46, CFHR2, CFL1, CGB1, CGB2, CHAT, CHCHD2, CHCT1, CHD5, CHDH, CHEK1, CHST9, CIMAP1D, CIP2A, CIPC, CITED1, CLASP2, CLBA1, CLC, CLCN2, CLDN14, CLDN16, CLDN20, CLDN25, CLDN8, CLEC18C, CLEC4A, CLEC4D, CLINT1, CLK3, CLMN, CLN3, CLN8, CLRN1, CMC4, CMKLR2, CNGB1, CNIH1, CNPY4, CNTN6, COL20A1, COL22A1, COL26A1, COL4A3, COL4A4, COL4A6, COL6A5, COL8A2, COP1, COPG2, COPZ2, COQ10A, CORT, COX10, COX11, COX14, COX20, CPQ, CPSF1, CPSF7, CPT1A, CPXM2, CR1, CRABP2, CRADD, CREBBP, CRELD2, CRIPTO3, CRKL, CRLF3, CRTAP, CRYBA2, CRYBG2, CSF1R, CSF2, CSGALNACT1, CSMD3, CSNK1A1L, CSNK1G2, CST5, CTH, CTSL, CTTN, CUL1, CXCL1, CXCL2, CXCR4, CXCR5, CYB561, CYP26A1, CYP2A13, CYP2A7, CYP2C8, CYP2J2, CYP3A7, CYP4B1, DAB2, DAPK1, DCAF12L1, DDX17, DDX19A, DDX28, DDX3X, DEFB123, DEFB127, DEFB131B, DEFB134, DEPDC5, DEPTOR, DGCR8, DGKZ, DHRSX, DHX15, DHX29, DIPK2B, DKK2, DMPK, DMRTA2, DNAAF9, DNAH14, DNAJA1, DNAJB4, DNAJC10, DNAJC12, DNASE1, DNASE1L1, DNER, DNPEP, DOCK10, DOK2, DPM1, DPY19L3, DPY30, DSCAM, DSCC1, DTNBP1, DTX3, DTX4, DUSP1, DUSP10, DVL1, DYNC2LI1, DYNLL2, DYNLT4, E2F5, EDEM1, EEF2KMT, EFCAB3, EFL1, EFS, EGFL6, EGR1, EID2B, ELMO3, ELP1, EMC2, ENDOD1, ENHO, ENPEP, EP400, EPHA10, ERCC1, ERCC6L, ERO1B, ETHE1, ETV7, EXOC3L1, EYA1, EYA4, F7, F9, FA2H, FABP12, FABP5, FAIM, FAM131C, FAM187B, FAM227A, FAM89A, FAM90A14, FAM90A7, FANCE, FAT3, FAXDC2, FBF1, FBH1, FBRSL1, FBXL2, FBXL3, FBXL6, FBXO28, FBXO30, FBXO4, FBXO44, FBXO5, FBXW10, FCAR, FCER1G, FCGR2B, FDPS, FDXR, FEM1C, FER1L5, FERMT1, FEZF2, FFAR3, FGB, FGD4, FGF11, FIBCD1, FKBP11, FKBP1A, FKBP2, FKBP3, FKBP9, FKBPL, FMC1, FMOD, FN1, FNDC7, FOCAD, FOS, FOXD4, FOXH1, FOXJ2, FRAT1, FRMD6, FRY, FSD1, FSD2, FTHL17, FTL, FUT3, FYN, FZD10, G3BP2, GABARAPL2, GABPB1, GABRD, GAD2, GAL3ST4, GALNTL6, GANAB, GAS2, GASK1B, GCK, GCNT2, GDPD2, GFI1B, GFRA1, GGA1, GGCT, GGH, GGT7, GIGYF1, GJC2, GLMN, GLRX3, GLT1D1, GMFB, GMPPB, GNA14, GNAT1, GNE, GNPTG, GOLM2, GON4L, GOPC, GORAB, GP2, GPANK1, GPD2, GPHA2, GPM6B, GPR148, GPR45, GRB10, GRB7, GRIN1, GRIP2, GRM7, GSC2, GSDMA, GSTM2, GSTT2B, GSTZ1, GUCY1A2, GXYLT2, H2AJ, H2BC11, H2BC26, H3-4, HACD1, HACE1, HDHD2, HEATR3, HEMK2, HES2, HGSNAT, HIPK1, HIRA, HJV, HLA-DRB4, HMGA1, HMGB3, HNRNPA3, HNRNPF, HNRNPR, HOMER1, HORMAD1, HOXA3, HOXA4, HOXA6, HOXC9, HPCAL1, HPX, HSCB, HSD3B2, HSPA12A, HSPD1, HTR1D, HTR7, HUS1, ICAM4, ICE1, ICOS, IDH3B, IDS, IFI27L1, IFT54, IFT81, IGBP1, IGDCC3, IGF2BP3, IGFALS, IGFBP7, IGFL1, IKBKB, IKZF2, IL11RA, IL20RB, IL2RA, IL34, IL36G, IL5, IMP4, IMPA2, INSC, INTS14, IP6K1, IPO7, IQCH, IQGAP2, IRF1, ITGA3, ITGA5, ITGAV, ITGB3BP, ITGB7, ITGBL1, ITIH5, JMJD6, JMJD7, JRK, JUN, KCNJ4, KCNK15, KCNMB1, KCNQ2, KCNS3, KCTD11, KCTD5, KDM4B, KDSR, KHDC1L, KIAA0825, KIF22, KIF26B, KIF5C, KIR2DL5A, KIRREL2, KLB, KLC2, KLC4, KLF11, KLF16, KLF6, KLHL33, KLHL40, KLHL5, KLK3, KLK7, KMT5A, KPNA1, KREMEN1, KRT15, KRT18, KRT8, KRTAP13-2, KRTAP19-5, KRTAP21-3, KRTAP5-5, L1CAM, LACRT, LACTB, LAD1, LAIR1, LARGE1, LCLAT1, LCMT1, LCN9, LDAH, LEF1, LGALS9, LGR6, LHX3, LLGL1, LMOD2, LPCAT2, LPGAT1, LRCH3, LRRC23, LRRC69, LRRC8E, LSAMP, LTA, LTAP1, LTN1, LUC7L3, LYSMD1, LYSMD3, LYZ, MACC1, MACF1, MAD1L1, MAG, MAGEA1, MAGEA8, MAGEA9B, MAGOH, MAML3, MAN1A2, MANBAL, MANSC1, MAP1LC3A, MAP2K2, MAP2K3, MAP2K4, MAP2K5, MAP3K12, MAP3K21, MAP3K7CL, MAP6D1, MAP7D1, MAPK8, MARCHF2, MARS2, MASP1, MAT2B, MAZ, MBNL1, MCAT, MCFD2, MCIDAS, MCM10, MCM4, MCUR1, MDH1B, MED17, MED25, MED27, MEI1, MEIS3, MERTK, METTL16, MFAP1, MFF, MFSD8, MICALL2, MIER3, MIGA2, MKKS, MKRN3, MLKL, MLLT1, MLLT10, MLLT3, MLN, MLX, MMADHC, MMP16, MOAP1, MOB3A, MON1A, MORC4, MORN1, MORN2, MPDZ, MPP1, MPV17L2, MRNIP, MRPL10, MRPL17, MRPL36, MRPL4, MRPL40, MRPL44, MRPL55, MRPS21, MRPS27, MRRF, MSANTD2, MSL2, MTERF2, MTHFR, MTMR10, MTMR3, MTSS2, MUC12, MXRA7, MYL5, MYL9, MYNN, MYO1B, MYO1G, MYO7A, NALCN, NAPG, NASP, NAT1, NBR1, NCCRP1, NCKAP5, NDRG4, NDUFAF3, NECTIN3, NELFB, NEURL1, NF1, NFAT5, NFATC1, NFS1, NGDN, NHSL2, NIM1K, NINJ2, NIPA2, NKPD1, NKX6-3, NLGN2, NLRP1, NME8, NMRK2, NNT, NOMO2, NOP2, NOS2, NPFFR2, NPIPB13, NPPB, NR2C2, NR2E1, NR3C2, NRDC, NRG1, NRP1, NRXN1, NSD2, NSF, NTAN1, NUDT6, NUDT9, NUMBL, OAS1, OCLN, OLFM2, OR11A1, OR13C8, OR14I1, OR1S1, OR2A25, OR2W3, OR3A1, OR3A2, OR4C15, OR4D5, OR4D6, OR4K2, OR51I1, OR5C1, OR5F1, OR8B12, ORC6, OSBPL5, P2RX3, PAEP, PAH, PALM, PAPPA2, PAQR6, PARP8, PARVB, PAXBP1, PBRM1, PCBD1, PCDH15, PCDHB6, PCDHB8, PCDHGA9, PCDHGB3, PCDHGC3, PCYT1A, PDE1A, PDE4B, PDGFRL, PDIA2, PDK1, PDLIM3, PDPK1, PDXDC1, PEBP4, PEDS1, PEMT, PER1, PEX16, PEX5L, PFKFB2, PGBD1, PGLYRP1, PGP, PHF20L1, PHGR1, PHKG1, PIGA, PIK3R6, PIN1, PITRM1, PITX2, PJVK, PKM, PKNOX1, PLA2G10, PLA2G6, PLAC8, PLBD1, PLCD4, PLCL1, PLOD3, PNKD, PNMA3, PNPLA8, PODXL, POFUT2, POLD4, POLR1C, POLR1E, POLR2J3, POMK, POMZP3, PON2, POTEC, PPM1A, PPM1F, PPP1R13L, PPP1R1C, PPP1R26, PPP1R42, PPP2R5E, PPT2, PRAMEF4, PRB3, PRCC, PRDM1, PRDM15, PRELID1, PRICKLE1, PRICKLE3, PRIMPOL, PRKACA, PRKAR1B, PRKCQ, PRKCZ, PRMT1, PRR21, PRR5, PRRX2, PSAP, PSEN2, PSG6, PSMA3, PSMD14, PSORS1C1, PTCH2, PTPN20, PTPRB, PTPRN2, PTPRS, PTX3, PUF60, PURG, PVALEF, PWWP3A, PYCR2, RAB19, RAB34, RAB35, RAD1, RAD51B, RAD54B, RAET1E, RAMP2, RAP1GAP2, RARRES2, RBFOX1, RBM10, RBM17, RBM28, RBMS3, RBPMS, RCC1L, RCE1, RDH12, RELT, REXO1, REXO5, RFPL1, RFT1, RFX3, RFX4, RGS18, RHBDF2, RHOBTB2, RIBC1, RIMS1, RITA1, RLIM, RMDN2, RNASE10, RNASE11, RNF128, RNF175, RNF34, RPGR, RPGRIP1L, RPL32, RPL35, RPL7, RPS4X, RPS7, RRAS2, RRP1, RSAD2, RSKR, RUFY2, RUMY2, RUVBL2, RXFP3, S100A6, SAA2, SACK1B, SAMD1, SCAF1, SCAMP2, SCARF2, SCEL, SCN2A, SCP2, SDHC, SEC24D, SEC31A, SECISBP2, SECTM1, SELENOP, SEM1, SEMA7A, SENP3, SEPTIN1, SEPTIN10, SEPTIN4, SERINC3, SERPINI1, SESTD1, SET, SFRP1, SGO1, SGPP2, SH3BGR, SH3BP1, SH3BP5L, SHANK3, SHPRH, SIGLEC7, SIK3, SIM2, SIPA1, SIRPG, SIRT6, SIT1, SKAP2, SKIDA1, SKIL, SLAIN1, SLC13A5, SLC14A1, SLC16A13, SLC19A2, SLC25A28, SLC25A32, SLC25A33, SLC25A39, SLC26A5, SLC26A8, SLC35A3, SLC35G5, SLC35G6, SLC38A5, SLC39A1, SLC39A7, SLC41A3, SLC45A4, SLC48A1, SLC4A3, SLC5A10, SLC6A16, SLC7A2, SLC9A5, SLC9B1, SLCO3A1, SLITRK1, SLITRK2, SMAP2, SMG7, SMIM10L2B, SMIM24, SMIM43, SMPDL3A, SMTN, SND1, SNURF, SNX18, SNX20, SNX25, SOAT2, SOCS1, SOCS7, SORCS2, SP1, SPACA1, SPAG9, SPARCL1, SPATA7, SPDEF, SPEM1, SPINT1, SPMIP7, SPNS2, SPRR4, SPRY1, SPRY4, SPSB3, SPTLC1, SPTY2D1, SPZ1, SREK1IP1, SRPK2, SRSF5, SSBP3, SSC4D, SSX5, ST6GAL1, ST7, ST7L, ST8SIA1, STAG2, STAG3, STARD3, STIM1, STK10, STK16, STK31, STMN1, STRADB, SUDS3, SUFU, SULT4A1, SUN5, SUPT6H, SYDE2, SYNE1, SYNE3, SYNE4, SYT14, SYT2, SYVN1, TAF10, TAF15, TAF1A, TAF4B, TAF6L, TAFA2, TAGLN, TAGLN3, TANC1, TANK, TAPBPL, TARBP2, TARS2, TASL, TASP1, TBC1D21, TBC1D24, TBC1D8B, TBK1, TBL1XR1, TBX1, TBX3, TCEAL1, TCF24, TCP11L2, TDG, TEDC1, TEF, TENM2, TENT4B, TEX44, TEX55, TFAP2A, TFDP1, TFG, THAP3, THG1L, THRA, TIAL1, TIAM2, TIGAR, TIGD2, TIGIT, TIMP2, TLE2, TLR10, TMC6, TMC8, TMCC3, TMCO4, TMEM109, TMEM115, TMEM150A, TMEM174, TMEM184B, TMEM234, TMEM253, TMEM256, TMEM266, TMEM273, TMEM40, TMEM42, TMEM59L, TMEM71, TMPO, TMPRSS12, TMPRSS3, TMTC2, TNFAIP1, TNFRSF10C, TNFRSF10D, TNFRSF8, TNFSF13B, TNPO3, TNRC6B, TOM1, TOM1L2, TOMM20L, TOP1MT, TOP3B, TOR3A, TP53BP1, TP53TG5, TP73, TPRKB, TPSB2, TRAF5, TRAM1L1, TRAPPC11, TRAPPC2L, TRAPPC6B, TRARG1, TRHR, TRIM17, TRIM28, TRIM36, TRIM45, TRIM49, TRIM62, TRMT10B, TRMT2A, TRMT44, TRMT5, TRO, TRPC7, TSGA10, TSKU, TSPAN17, TSPAN8, TSPYL6, TSSK3, TTC12, TTC9C, TUBB3, TUBGCP3, TULP4, TUT1, TUT4, TWF1, TXLNA, UBALD1, UBASH3A, UBE2D2, UBE2O, UBQLN4, UBR3, UBTFL1, UBXN2B, UBXN8, UFM1, UGP2, UGT1A6, UGT1A7, UGT2B4, ULK4, UNK, UPP1, UQCRB, URB2, USF1, USH1G, USHBP1, USP2, USP20, USP21, USP25, USP30, USP33, USP4, USP40, USP8, UTP23, UTY, UXT, VAMP1, VCX3A, VN1R2, VPS13A, VPS37A, VPS41, VTN, VWA1, VWA7, VWA8, VWC2, WASF3, WDCP, WDR91, WEE2, WIZ, WNT9B, WRN, XAGE2, XYLT2, YARS2, YIPF5, YWHAE, ZBTB18, ZBTB22, ZBTB7A, ZC3H14, ZC3H7A, ZC3H7B, ZC3HAV1, ZC4H2, ZFAT, ZFHX2, ZFP41, ZFP92, ZFYVE27, ZMYM3, ZMYND19, ZNF136, ZNF174, ZNF224, ZNF236, ZNF254, ZNF345, ZNF446, ZNF449, ZNF474, ZNF491, ZNF580, ZNF585A, ZNF593, ZNF596, ZNF597, ZNF598, ZNF682, ZNF684, ZNF688, ZNF717, ZNF735, ZNF778, ZNF784, ZNF787, ZNF839, ZNF844, ZNFX1, ZNG1B, ZNRF1, ZSCAN2, ZSWIM4, ZW10

Column: ol-23-06-13305.nxml--Symbol
Caption: all these genes were significantly upregulated in PEA1 cells upon IGFBP6 stimulation (Fig. 3A; **Table IV**)  Expression levels of selected genes in PEA1 data setEGR1FOSJUNTNFIL-6CXCL8
Genes (6): CXCL8, EGR1, FOS, IL6, JUN, TNF
